Gene lists read by software from the paper's tables and supplementary files (Rummagene). Names were converted to human gene symbols, whatever the organism studied; row order is not kept.

Genes (1402): ABCA2, ABCF3, ABHD11, ABHD17B, ABI2, ACACB, ACAP1, ACKR3, ACLY, ACOX3, ACP1, ACSM5, ACTB, ACTR2, ACTR3, ACTR5, ACVRL1, ACYP1, ADAM10, ADAM12, ADAM8, ADAM9, ADAMTS13, ADAMTSL3, ADCY10, ADCY3, ADGRA2, ADGRG6, ADGRL1, ADGRL3, ADIRF, ADRA1A, AGFG2, AGTR1, AHCTF1, AHI1, AHSG, AJAP1, AK1, AKR1C1, AKR1C2, AKR7A2, ALDH1L1, ALDH2, ALDH6A1, ALDH9A1, ALG8, ALK, ALPG, AMBP, ANGPT2, ANGPTL2, ANGPTL7, ANK1, ANKLE2, ANKRD6, ANO3, ANP32A, ANP32B, ANXA1, ANXA10, AP1G2, AP2A2, AP2S1, AP4M1, APBB2, APOC1, APOD, APOE, APOOL, APPBP2, ARFGEF1, ARFGEF2, ARFIP1, ARFRP1, ARHGAP1, ARHGAP28, ARHGAP6, ARHGDIB, ARHGEF11, ARIH2, ARL1, ARL6IP5, ARMC8, ARNT, ARPC1A, ARPC1B, ASB13, ASCL1, ASF1B, ASIP, ASNS, ASPSCR1, ASXL1, ATG4A, ATP1B1, ATP2C1, ATP5F1D, ATP5ME, ATP5PB, ATP6AP2, ATP6V0A2, ATP6V0E1, ATP6V1C1, ATRN, ATXN7, AUH, AVL9, AVPR1B, AZIN1, BABAM2, BAD, BAG1, BAHD1, BAMBI, BANP, BARX1, BATF, BBS9, BCAM, BCAS4, BCAT1, BCKDHA, BCL10, BCLAF1, BECN1, BEX4, BGN, BICDL1, BIN1, BIRC2, BIRC5, BLVRB, BMP6, BMP7, BPTF, BRF1, BRF2, BST2, BTAF1, BTN2A1, BUB1B, BZW1, C1QL1, C1orf105, C1orf116, C1orf54, C2orf68, C3orf52, C9orf40, CACNA1G, CACNA1I, CACNB1, CADM4, CALCRL, CALD1, CAMSAP2, CAPN11, CAPN15, CAPZB, CARD10, CARS1, CASP1, CASP9, CAST, CBFA2T2, CBFA2T3, CBX3, CBX6, CCDC181, CCDC40, CCDC69, CCDC85B, CCHCR1, CCL11, CCNG1, CCNJL, CCNL1, CCP110, CCPG1, CD163, CD200, CD209, CD22, CD24, CD44, CD53, CD55, CD59, CD84, CD86, CD8A, CD9, CD99, CDC25B, CDC40, CDC42EP3, CDCA3, CDH1, CDH17, CDH4, CDHR1, CDHR5, CDK13, CDK16, CDK17, CDK4, CDS2, CDV3, CEACAM21, CEBPD, CELA2B, CENPF, CEP162, CEP250, CEP41, CEP57, CEP68, CES2, CES3, CETN3, CFB, CFI, CFLAR, CHD4, CHD5, CHD9, CHI3L1, CHKA, CHMP2A, CHMP5, CHPT1, CIB1, CIB2, CIRBP, CISD1, CKAP5, CLASP1, CLCN3, CLEC1A, CLIC4, CNGB1, CNN3, CNOT4, CNOT8, COBL, COBLL1, COG4, COL11A1, COL4A3, COL4A6, COL6A1, COL6A2, COMMD4, COPB1, COPE, COPS7A, COPS7B, COPS8, COX11, COX7A2, CP, CPM, CREB3, CREM, CRIM1, CRTAP, CRYAB, CRYBG1, CRYBG3, CSE1L, CSF2, CSHL1, CSNK1A1, CSNK1G2, CSPG5, CST5, CSTF2T, CSTPP1, CTAGE1, CTBP1, CTBP2, CTDNEP1, CTDSPL, CTNNA2, CTNNA3, CTNNAL1, CTNNBIP1, CTSB, CTSH, CTTN, CTXND1, CUL9, CX3CL1, CXCL9, CXCR6, CYB561, CYB561D2, CYB5R2, CYFIP2, CYP26A1, CYP3A43, CYP4A11, DAAM1, DARS1, DCAF1, DCAF8, DCLRE1C, DCTN1, DCTN2, DCTN3, DDC, DDIT3, DDX23, DDX24, DDX39A, DDX3Y, DDX42, DECR2, DEDD, DEGS1, DEK, DENND2D, DENND3, DENND4A, DEXI, DHCR24, DHODH, DHRS9, DHX15, DHX9, DICER1, DLGAP4, DMAC2L, DMWD, DMXL2, DNAI7, DNAJB12, DNAJB5, DNAJC16, DNPEP, DOCK1, DOCK3, DOCK9, DOK5, DPEP1, DPM1, DR1, DRC8, DSCC1, DSE, DSTN, DSTYK, DTNB, DTX2, DUOX1, DUSP3, DYNC1LI2, DYNLL1, DYRK2, ECH1, ECI1, ECM1, ECT2, EEF2, EFCAB11, EFCAB14, EFEMP2, EFHD1, EFR3B, EFS, EGFR, EHD2, EID1, EIF1, EIF1AX, EIF2S1, EIF3D, EIF3J, EIF3M, EIF4B, EIF4E2, EIF4G2, EIF4G3, ELANE, ELF3, ELF5, ELOA, ELOC, ELP1, EMC9, EMP1, ENC1, ENGASE, ENO1, ENO2, ENOX2, ENSA, ENTPD3, ENTREP1, EPHA1, EPHA2, EPHX2, EPM2AIP1, EPOR, EPS15L1, ERAP2, ESRRG, ETF1, ETFB, ETS1, ETS2, ETV1, EXOSC4, EXOSC8, EXPH5, EXTL2, EZR, F13A1, F2RL1, FAABTP, FAAH, FABP2, FAM111A, FAM114A2, FAM120A, FAM163A, FANCA, FANCC, FAP, FARP2, FASTK, FASTKD2, FBLN5, FBXL18, FBXO11, FBXO17, FBXO28, FBXO31, FBXO41, FBXW12, FCF1, FCGR1A, FERMT2, FEZ2, FGF1, FGF2, FGFR2, FH, FKBP5, FLG, FLNA, FOXM1, FPR1, FRMD4B, FSCN1, FUT1, FUT3, FXN, FXYD3, FYB1, G3BP1, G3BP2, GABRG2, GADD45B, GALC, GALNT14, GAS7, GATA1, GCFC2, GCNT1, GDF5, GFER, GFUS, GJA1, GLB1L2, GLCE, GLI1, GLRB, GLRX3, GM2A, GMDS, GMPPA, GNB5, GNE, GNG5, GNMT, GNRHR, GOLGA8N, GOLGB1, GOSR1, GOSR2, GP2, GPAA1, GPLD1, GPM6B, GPNMB, GPR12, GPR132, GPR162, GPR17, GPT, GRAMD4, GRIA1, GRIA3, GSPT2, GSTO1, GTF2A2, GTF2F1, GTF3A, GUCY1A1, GULP1, GYS1, H1-10, H1-6, H2AC17, H2AZ1, H2BC17, HADH, HAP1, HAPLN1, HAUS5, HAUS7, HBEGF, HCFC1R1, HCK, HDAC1, HDDC2, HDGFL3, HDHD5, HFE, HIBCH, HIC2, HIKESHI, HIPK3, HLA-C, HLA-DOB, HLA-E, HLA-G, HMG20B, HMGB2, HNF1B, HNRNPA1, HNRNPDL, HNRNPU, HNRNPUL1, HOMER3, HOXC5, HPRT1, HPS1, HPX, HS2ST1, HSBP1, HSD17B3, HSDL2, HSPA12A, HSPA1L, HSPB1, HTATIP2, HTR4, HTRA1, ICA1, ICMT, ID2, ID4, IDI1, IFI35, IFI6, IFNA17, IFT56, IFT57, IGFBP2, IGFBP4, IGFBP7, IKBKE, IL11RA, IL12B, IL1A, IL1RN, IL2, IL33, IL37, IL5RA, IL6, ING1, INPP5K, INSIG1, INTS1, INVS, IPO13, IQGAP1, IRAK1, IRF2BP1, IRGC, IRS2, ISCA1, ISG20, ITFG1, ITGA3, ITGA7, ITGB1BP1, ITGB3, ITGB5, ITM2A, ITPA, ITPK1, ITPKB, ITPR1, ITSN1, IVNS1ABP, JAG1, JAK1, JMJD1C, JRK, JUN, KARS1, KAT8, KAZN, KCNAB1, KCNB1, KCNC1, KCNJ13, KCNJ16, KCNK13, KDELR1, KDELR2, KDELR3, KDM3B, KDM4B, KDM5A, KDM5B, KDM6B, KHDC4, KHDRBS1, KIF16B, KIF1A, KIF1C, KIF2C, KIR3DS1, KITLG, KLF10, KLF12, KLF2, KLF6, KLHDC10, KLHL20, KLK2, KLK8, KLRF1, KMT5A, KRAS, KRT14, KRT18, KRT36, KRT76, KRTAP5-8, KYAT3, L3MBTL1, LAD1, LANCL1, LARGE1, LARP4, LCAT, LCMT2, LDHB, LDLR, LGALS1, LGALS14, LGALS8, LGR4, LIF, LIG3, LILRA4, LIMCH1, LIME1, LITAF, LMAN1, LMO4, LMO7, LMTK1, LOX, LPAR2, LPAR4, LPIN2, LPO, LRP5, LRPAP1, LRRC31, LUM, LY6G5C, LY9, MAB21L2, MAB21L4, MACF1, MAD2L1BP, MAGED2, MAML3, MAN1A2, MAP1A, MAP4, MAP4K1, MAPK1IP1L, MAPK3, MAPKAPK3, MAPKAPK5, MAPKBP1, MARK3, MASP2, MBD2, MBTPS1, MCL1, MCM3AP, MCTS1, MED12, MED14, MED20, MED23, MED8, MEGF9, METRN, METTL13, METTL3, MFAP5, MFN2, MGAT4A, MGLL, MICALL2, MINPP1, MLF2, MLH1, MLLT10, MLNR, MMS19, MMUT, MOB1A, MOGS, MON2, MORC2, MOSPD2, MPC1, MPDZ, MPP2, MPPED1, MPZL1, MPZL2, MR1, MRPL23, MRPL4, MRPL49, MRPS31, MSI1, MSL3, MT1G, MT1H, MTF2, MTMR2, MTMR4, MUC3B, MUC4, MUL1, MYCBP2, MYH10, MYH7B, MYL12A, MYL3, MYL4, MYL9, MYO1E, MYO5C, MYOD1, N4BP2L1, NAALAD2, NAB2, NACC2, NADK, NANS, NBAS, NCAM1, NCOR1, NCOR2, NDN, NDUFA1, NDUFAF3, NDUFB6, NDUFB8, NECTIN3, NEDD4, NEFH, NEFM, NETO2, NEUROD4, NF1, NFASC, NFATC2IP, NFE2L1, NFE2L2, NFIB, NFYA, NHP2, NIN, NIP7, NIPSNAP1, NKX2-1, NME8, NNMT, NOLC1, NOP16, NPC2, NPEPPS, NPRL2, NPRL3, NPTN, NPVF, NPY2R, NR1H3, NR2F2, NR2F6, NR4A1, NR5A2, NRF1, NRG1, NRSN2, NRXN3, NTNG1, NUCB1, NUCLEOLIN, NUDCD3, NUDT11, NUP62, NUP93, NVL, NXT2, OAZ2, OBSL1, OGFR, OGG1, OGT, OLFM4, OPA1, OPN3, OR2W1, OR3A3, ORM1, OSBP, OSBPL8, OTC, OVOL1, OXCT1, OXR1, P2RX2, P2RX6, PABPC3, PACS1, PAFAH2, PAPPA, PAPSS2, PARD3, PARVB, PATZ1, PAX8, PBRM1, PBX1, PBX3, PBXIP1, PCBP2, PCBP3, PCDHA10, PCDHA9, PCDHGB5, PCGF3, PCMT1, PCNX1, PDC, PDE1A, PDE4D, PDGFA, PDGFRA, PDHA1, PDIA4, PDLIM5, PDPK1, PDZK1IP1, PELP1, PER3, PES1, PEX13, PEX3, PFDN5, PFKP, PHAF1, PHF20, PHF21A, PHKA2, PHKB, PHKG2, PHLPP1, PI4K2A, PIAS4, PIP4K2A, PIP4K2B, PIP5K1A, PITX1, PLAAT1, PLAGL1, PLCB3, PLCL2, PLD2, PLD3, PLIN3, PLPPR1, PLSCR1, PMFBP1, PMM1, PMM2, PNPLA2, PNPO, PODXL, PODXL2, POLB, POLG, POLR2I, POLR2K, POLR2L, POLR3G, POM121L2, POP5, POU4F1, PPARD, PPFIBP1, PPIA, PPIF, PPIH, PPP2CB, PPP2R3A, PPP2R5B, PPP3CC, PPP5C, PRB3, PRDM12, PRDX2, PRICKLE3, PRKAA1, PRKCD, PRKCZ, PRM2, PROC, PRPF31, PRPF4, PRRG4, PRUNE2, PRX, PSD, PSD4, PSG1, PSIP1, PSMA2, PSMA7, PSMB1, PSMB4, PSMB5, PSMD10, PSMD4, PSMD9, PSMF1, PTCRA, PTGER2, PTGER3, PTHLH, PTP4A1, PTPN1, PTPRA, PUDP, PURA, PVALB, PWP1, PWP2, PYCR1, QSOX1, QTGAL, RAB11A, RAB11FIP3, RAB1A, RAB22A, RAB2A, RAB3GAP1, RAB5B, RAD17, RAD23A, RAD23B, RAD50, RAD51AP1, RALBP1, RALGPS1, RAP1GDS1, RAPGEF1, RAPGEF2, RAPGEF5, RAPSN, RASIP1, RBM23, RBM26, RBP1, RBPJL, RCC1, RDH16, RECQL, RECQL4, REEP5, REG1A, RELB, REPS1, RER1, RERGL, RFC1, RFXANK, RGS12, RGS6, RGSL1, RHAG, RHOG, RHOQ, RIOK3, RIOX2, RIPK4, RIT1, RNASE3, RNF114, RNF139, RNF17, RNF8, RNGTT, RNPS1, RO60, RORA, RPH3AL, RPL18, RPL24, RPL29, RPL36AL, RPL37, RPL38, RPL7, RPN2, RPS10, RPS16, RPS17, RPS21, RPS23, RPS27A, RRAGA, RRAS2, RRP15, RRP7A, RSU1, RTF1, RTN4, RUVBL2, RYK, S1PR2, SAMD4A, SAMM50, SAMSN1, SAP30, SASH1, SATB2, SCAF8, SCAP, SCARB2, SCCPDH, SCN5A, SCRIB, SCRN1, SEC14L1, SEC31A, SEC62, SEC63, SEL1L, SEMA3F, SEPTIN11, SEPTIN2, SEPTIN6, SERPINB13, SETDB1, SETMAR, SFI1, SFTPB, SFTPC, SGCD, SGSM2, SGTA, SH2B2, SH3BGRL, SH3YL1, SHANK2, SHB, SHISAL1, SIAH2, SIRPB1, SIVA1, SIX5, SKIC3, SKP1, SKP2, SLC16A1, SLC16A2, SLC16A8, SLC1A4, SLC22A2, SLC25A37, SLC25A40, SLC25A46, SLC2A1, SLC2A5, SLC35A3, SLC35B1, SLC35F5, SLC35F6, SLC4A10, SLC4A4, SLC6A12, SLC6A16, SLC6A2, SLC9A1, SLC9A2, SLCO2A1, SLCO5A1, SMAD2, SMAD3, SMAD7, SMARCA2, SMARCA4, SMARCA5, SMARCC2, SMARCD2, SMC1A, SMC3, SMC4, SMIM14, SMPD1, SMS, SMYD2, SNAI2, SNAP23, SNAP91, SNAPC3, SNX1, SNX16, SNX19, SNX3, SOCS2, SOCS7, SORBS3, SORD, SOS1, SOX2, SOX4, SOX9, SPATA6, SPATA6L, SPG11, SPI1, SPRR1B, SPTAN1, SPTBN1, SPTLC1, SPTLC2, SQLE, SQSTM1, SREBF1, SRP72, SRPK1, SRPX, SRPX2, SS18, SSH1, SSR2, SSR4, SSTR1, ST3GAL4, ST6GAL1, ST6GALNAC5, STAB1, STAM, STAT5A, STIM1, STK17A, STMN1, STOM, STRN3, STX6, STXBP2, STXBP3, SUCO, SUGP2, SUPT20H, SUPT5H, SUPT6H, SWAP70, SYF2, SYNM, SYT11, TACC1, TADA2A, TAF1, TAF4B, TALDO1, TAS2R10, TAS2R8, TASL, TASOR, TAX1BP1, TBC1D5, TCEAL1, TCF12, TCF3, TCF7L2, TCHH, TCL1A, TCN2, TDG, TEF, TELO2, TERF1, TES, TFAP2A, TFAP2B, TFDP2, TFE3, TFEB, TFIP11, TGIF2, THBS3, TIAM1, TIMM44, TIMP3, TINF2, TJAP1, TJP2, TK2, TKFC, TLE2, TLE3, TM4SF1, TMC7, TMCC2, TMEM151B, TMEM156, TMEM161A, TMEM165, TMEM208, TMEM255A, TMEM259, TMOD1, TMSB4Y, TMT1A, TNFAIP1, TNFRSF17, TNFRSF4, TNFRSF9, TNFSF10, TNKS, TNNT2, TNPO1, TNPO3, TOB1, TOP2A, TOR1AIP1, TOX, TP53AIP1, TPD52L2, TPM1, TPP1, TPSAB1, TPSG1, TPT1, TPX2, TRA2B, TRAF2, TRAK1, TRAM2, TRAPPC3, TRIB1, TRIM23, TRIM26, TRIM31, TRIM37, TRIM46, TRIO, TRIP11, TRMT1, TRMT61A, TRPC1, TRRAP, TSC22D2, TSEN2, TSFM, TSPO, TSR3, TTC1, TTC38, TTF1, TTR, TUB, TUBG2, TUBGCP2, TUG1, TULP4, TUSC2, TUSC3, TXN2, TXNDC9, TXNIP, UBAP2L, UBB, UBE2A, UBE2D3, UBE2D4, UBE2N, UBE4B, UBOX5, UCHL3, UCHL5, ULBP1, ULK1, UPK1B, UPK3A, UPP1, UROS, USO1, USP14, USP18, USP7, UTP25, UTRN, UTS2, VAMP2, VAMP4, VAMP5, VCAN, VDAC2, VPS35L, VPS53, VSNL1, VTCN1, VWA8, WARS1, WDR12, WDR4, WDR74, WDR82, WFDC2, WIPI1, WIPI2, WNT5A, WWC3, XBP1, XCR1, XIAP, XPOT, XRCC6, YARS2, YIPF4, YIPF6, YLPM1, YME1L1, YWHAH, YWHAZ, ZBED2, ZBTB14, ZBTB18, ZBTB24, ZC3H14, ZC3H7B, ZCCHC14, ZDHHC18, ZDHHC4, ZEB2, ZFP36L2, ZFYVE16, ZHX3, ZKSCAN5, ZMYND8, ZNF133, ZNF14, ZNF140, ZNF154, ZNF174, ZNF202, ZNF250, ZNF292, ZNF337, ZNF556, ZNF573, ZNF606, ZNF652, ZNF671, ZNF682, ZNF701, ZNF747, ZNHIT1, ZSCAN12, ZYX
Column: 41598_2022_27276_MOESM2_ESM.xlsx-GPL_96_FC-symbol; 41598_2022_27276_MOESM2_ESM.xlsx-GPL_570-symbol
Caption: Table **S1**  Supplementary Information 2

Genes (712): ABCG1, ABHD18, ABRAXAS1, ACER3, ACRBP, ADAMTS1, ADARB1, ADSS1, AGPAT3, AIDA, AIMP1, AK3, AKAP12, AKAP13, AKIRIN2, AKT2, ALYREF, ANAPC11, ANGPTL4, ANKIB1, ANKRD50, ANTXR1, AP1G1, AP2A1, AP4B1, AP4E1, APH1B, APMAP, APTX, AQP4, AR, ARHGAP18, ARHGAP28, ARHGAP31, ARID1B, ARIH1, ARL8B, ARRDC4, ARSK, ARV1, ASXL3, ATG2B, ATOH8, ATP6V0E1, B3GALNT2, B3GAT2, B3GNT9, BBX, BEND3, BET1L, BLOC1S3, BORCS7, BTBD7, C10orf62, C10orf88, C12orf75, C14orf119, C16orf78, C1orf52, C5orf24, CAB39L, CABLES2, CACNA1H, CACNA2D1, CACNA2D4, CACNG4, CADM4, CALHM6, CAPNS1, CASR, CASTOR1, CBLC, CBLL1, CBX2, CBX5, CC2D2A, CCAR1, CCDC171, CCDC25, CCDC59, CCDC82, CCDC85C, CCDC97, CCNT1, CCSAP, CD274, CD36, CDC42SE2, CDC50B, CDCA3, CDK12, CDPF1, CEBPG, CENPO, CEP19, CEP41, CFAP221, CFAP90, CFAP97, CFLAR, CHAMP1, CHMP4C, CIAPIN1, CLDN23, CLMN, CLMP, CNBP, CNIH4, CNKSR3, CNTF, COA7, COL27A1, CORO1C, COX20, CPEB4, CPNE4, CPT1C, CRBN, CRYGS, CTBP1, CTDSPL2, CTHRC1, CTLA4, CTNNB1, DCAF8, DCC, DDHD1, DDX59, DENND5B, DENND6B, DFFA, DHRS12, DHRS13, DHX30, DHX36, DHX37, DLL3, DNAAF10, DNAJB11, DNAJC1, DNAJC18, DNAJC21, DNAJC5, DOCK7, DPF3, DYNC1LI1, EBP, ECHDC1, EDEM3, EEF1AKMT2, EFHC1, ELAC1, ELOF1, ELOVL6, EML4, ENAM, EP400, EPG5, EPHX4, EPS15L1, EPS8L2, ERBIN, ERH, ESCO2, EXOC2, EXOC6B, EXOC8, FAAH2, FAM133A, FAM135A, FAM181A, FAM20A, FAM219B, FAM91A1, FBXO10, FBXO25, FBXO32, FBXW5, FBXW7, FCRL4, FCSK, FERRY3, FIGN, FLT4, FLYWCH1, FMC1, FOSL2, FOXN3, FOXP4, FOXRED2, FOXS1, FREY1, FSAF1, FSIP2, FUBP3, FYRD1, G2E3, G3BP1, GADD45GIP1, GALNT15, GARNL3, GATC, GDAP1, GDI2, GIMAP8, GIT2, GJC1, GLS, GMCL1, GNG2, GNPTG, GOLM2, GOPC, GPALPP1, GPATCH2L, GPC6, GPD2, GPHA2, GPHN, GPR27, GPRC5B, GRB2, GRIK3, GRIN2A, GSK3B, GUCD1, H3C6, HAGHL, HASPIN, HAVCR2, HDAC8, HDHD2, HECTD1, HERC4, HGD, HHATL, HINT3, HIPK2, HMGB3, HNRNPK, HOOK1, HOOK3, HOXD10, HPS6, HPSE, HS6ST1, HSPA14, IBSP, IFIT2, IFT43, IKBIP, IL17RE, INSYN1, IQSEC2, IRF2BP2, ITGA11, ITGB8, ITPRIPL2, JADE1, JAZF1, JMJD1C, KATNB1, KCTD10, KCTD4, KDM5A, KIAA0825, KIAA1217, KIAA1328, KICS2, KIF1A, KIF1B, KIF20B, KIF26A, KIF5B, KLC3, KLF3, KLHL1, KLHL12, KLHL42, KLK12, KLK15, KMT2C, KMT2E, KMT5B, KPNA5, KRR1, KRT80, KRTAP4-4, LANCL2, LARP1B, LARP4B, LATS1, LIMD1, LIX1, LMBR1, LMLN, LPCAT4, LPP, LRG1, LRP10, LRP6, LRRC73, LRRC74A, LRRIQ1, LTO1, LY9, LYZL4, MAF, MAGT1, MAN2A1, MAP3K3, MAP4K4, MAPRE3, MBD6, MDGA1, MED30, MEF2A, MELTF, METTL21A, METTL6, METTL9, MEX3A, MIDN, MIER1, MKKS, MKLN1, MLLT6, MMAB, MOB3A, MOB3C, MPLKIP, MPV17L2, MPZL3, MRFAP1, MRI1, MROH1, MRPL2, MRPL36, MRPL41, MRPL44, MRPS16, MRPS22, MRPS23, MRPS25, MRPS6, MRS2, MS4A6A, MSRB3, MSTO1, MTERF2, MTG2, MTIF3, MTMR3, MTNAP1, MTPN, MTRF1L, MTRFR, MTURN, MYCT1, MYLIP, MYO9A, NAA15, NAA38, NAP1L5, NAPB, NAV1, NCS1, NDFIP1, NDUFS1, NDUFV3, NEK6, NELFCD, NEO1, NGRN, NIBAN2, NICN1, NKAIN4, NLGN2, NOA1, NOL6, NONO, NOP58, NOTCH1, NPHP3, NPM1, NRBF2, NRDE2, NRSN1, NSD1, NSD3, NTMT1, NUCKS1, NUFIP2, NUS1, OCLN, ODAD2, OR14J1, ORMDL1, OSBPL10, OSBPL8, OTOP2, OTUD5, OTUD7B, OTULIN, OXR1, PABIR3, PABPC1L, PANK1, PAPLN, PARVA, PCDHB9, PCED1A, PCGF3, PCNX2, PDCD7, PDE1C, PDK4, PDLIM3, PDPR, PDXDC1, PDZD11, PET117, PHACTR4, PHAX, PHF13, PIGG, PIGL, PIP4P2, PITPNC1, PLAAT5, PLEKHG4, PLPP5, PLPP7, PM20D2, PNKD, POGLUT1, POLR1D, POLR3GL, POLR3H, POMP, POU2AF3, PPDPF, PPM1J, PPP1CB, PPP1R14A, PPP1R9A, PPP2R2D, PPP4R3A, PPP6C, PPP6R3, PRELID1, PRELP, PREX1, PRKAG2, PRKCE, PRKD3, PROCA1, PSME3IP1, PSMG3, PTPDC1, PTRHD1, PUS10, PWWP2A, PYROXD2, R3HCC1L, RAB18, RAB21, RABL6, RAD18, RAD54L2, RALGAPA2, RAPH1, RASAL1, RASAL2, RBM14, RBM17, RBM8A, RC3H2, REC114, RERG, RETNLB, RFX2, RHBDL3, RHOT1, RIC1, RIMS1, RIPK1, RNASEH1, RNASEH2B, RNASEH2C, RNF126, RNF133, RNF150, RNF181, RPAIN, RPL10A, RPL24, RPL27, RPL30, RPL37, RPS15A, RPS23, RPS25, RSPRY1, RTF2, RTKN, S100A7A, SACK1A, SAR1B, SARM1, SCN8A, SCUBE1, SDCCAG8, SEC14L2, SEC22C, SELENOH, SELENOP, SEMA6A, SENP1, SERPINB6, SFMBT2, SGMS2, SH2D5, SH3BGRL2, SH3RF3, SHLD1, SHPRH, SHROOM3, SINHCAF, SLC25A27, SLC25A29, SLC25A37, SLC25A39, SLC25A42, SLC25A48, SLC30A4, SLC39A9, SLC71A1, SLC8B1, SLX4, SMAD5, SMARCAD1, SMC6, SMIM14, SMYD1, SNAPIN, SNU13, SNX16, SNX20, SNX6, SNX9, SOCS3, SOCS7, SORT1, SOX8, SPATS2, SPOPL, SPPL3, SPRYD7, SPTLC2, SREK1, SSU72, ST8SIA2, STARD10, STARD3NL, STING1, STK10, STK36, STON2, STT3B, SUN5, SVEP1, SYNRG, SYT4, SYT7, SYTL3, TACSTD2, TAF3, TAFA5, TAS2R14, TASP1, TATDN1, TBC1D16, TBC1D20, TBC1D22B, TBL1XR1, TBX3, TDRD5, TDRKH, TEF, TEX38, TEX48, THAP6, THOC2, THRAP3, THUMPD3, TIMM10B, TINCR, TK2, TLCD1, TLCD5, TLE1, TM7SF3, TMC4, TMED2, TMEM108, TMEM161B, TMEM216, TMEM219, TMEM254, TMEM259, TMEM33, TMEM37, TMEM38B, TMEM50A, TMEM54, TMEM63C, TMOD2, TMOD3, TMTC3, TMUB1, TNFSF13B, TOMM40L, TOR1AIP2, TOX2, TPD52L3, TPK1, TPPP, TRAF7, TRIM61, TRIM8, TRMT1L, TRPM7, TSPAN5, TTC14, TTC28, TTC9C, TUBGCP6, TUSC1, TWIST2, TXNDC17, TYW5, UBA5, UBA6, UBE2F, UBE2H, UBE2I, UBE2T, UBE3B, UBTD2, UCK1, UGT8, ULBP2, ULK3, UNC5C, USP13, USP30, USP36, USP9Y, UVSSA, VAV2, VEZT, VTA1, VWA1, WAC, WARS2, WDR11, WDR26, WDR27, WDR41, WDR75, WNK2, WNK4, XPNPEP3, XPO5, XPR1, YAE1, YIPF5, YPEL5, ZBTB21, ZBTB37, ZBTB38, ZBTB7A, ZC3H18, ZC3HC1, ZCCHC9, ZDHHC22, ZG16B, ZGRF1, ZIC2, ZNF146, ZNF207, ZNF227, ZNF256, ZNF316, ZNF341, ZNF385D, ZNF398, ZNF416, ZNF451, ZNF496, ZNF503, ZNF507, ZNF558, ZNF585A, ZNF606, ZNF607, ZNF618, ZNF653, ZNF71, ZNF766, ZPR1
Column: 41598_2022_27276_MOESM2_ESM.xlsx-GPL_97_FC-symbol
Caption: Table **S1**  Supplementary Information 2

Genes (37): ACKR1, ADIRF, AQP1, ASPA, BTN3A3, C11orf96, CDH5, CXCL16, CYBC1, DEPP1, ELOVL7, GALNT15, GBP3, HLA-DMA, ID1, IFI16, IFI44L, LENG8, LRRC1, MAFB, PDLIM1, PLA1A, PLAAT4, PLEKHH1, PLLP, PLSCR1, PRODH, RFTN1, RGS1, SERPING1, SLC26A2, SLCO4A1, TMEM125, TMEM235, TNFRSF1B, TRIM22, TRIM59
Column: 41598_2022_27276_MOESM4_ESM.xlsx-BG12-Gene_ID; 41598_2022_27276_MOESM4_ESM.xlsx-BG12-Gene_ID_1
Caption: Table **S3**  Supplementary Information 4

Genes (103): ADGRL4, ADIRF, APLNR, AQP1, ARMCX5-GPRASP2, ATP6V1G2, BST2, BTN3A2, BTN3A3, C11orf96, CA12, CALB1, CALY, CAMK2B, CAP2, CDH5, CHRM1, COXFA4, CP, DACH1, DEPP1, DRD1, DTX3L, EEF1A2, ELMOD1, ELOVL7, EYA1, FAM171B, FGF13, FXYD7, GABRA1, GBP1, GJB6, GNG3, GPR158, GUCY1A1, HERC6, HILPDA, HTR2C, IFI16, IFI44, IFI44L, IFI6, IFIT3, INSM1, ISG15, ITPKA, KCND2, KCNF1, KLHL13, KLHL29, LAMP5, LPL, LRRN1, MAL2, MX1, NCDN, NETO2, NNAT, NPTX2, NPY, NRIP3, NRSN1, PCDH8, PCP4L1, PCSK2, PDYN, PENK, PFKFB3, PLAAT4, PLK2, PLSCR1, PRKCB, PSMB8, PTPN5, RFTN1, RGS14, RGS4, RGS9, RIDA, SCG2, SCN3B, SCN4B, SERPINA3, SLC24A3, SNAP25, SNAP91, STAT1, STMN2, SYT1, TAGLN3, TM4SF1, TMEM158, TMEM35A, TMEM45A, TNFRSF1B, TPBG, TPST1, TRIM22, TRIM59, TUNAR, UBXN2A, XAF1
Column: 41598_2022_27276_MOESM4_ESM.xlsx-BG13-Unnamed_2
Caption: Table **S3**  Supplementary Information 4

Genes (37): ADGRL4, ADIRF, APLNR, AQP1, BST2, BTN3A2, BTN3A3, C11orf96, CDH5, CP, DEPP1, DTX3L, ELOVL7, GBP1, HERC6, HILPDA, IFI16, IFI44, IFI44L, IFI6, IFIT3, ISG15, MX1, PFKFB3, PLAAT4, PLSCR1, PSMB8, RFTN1, SERPINA3, STAT1, TM4SF1, TNFRSF1B, TPST1, TRIM22, TRIM59, UBXN2A, XAF1
Column: 41598_2022_27276_MOESM4_ESM.xlsx-BG13-Unnamed_12
Caption: Table **S3**  Supplementary Information 4

Genes (19): AKR1C3, CAP2, CXCL14, G0S2, GPR88, HPCA, HSPH1, IER5, LRRN1, LRRN3, MX1, NECAB1, NNAT, PCP4, RGS2, TAC1, TMEM158, TPBG, WIF1
Column: 41598_2022_27276_MOESM4_ESM.xlsx-WM12-Unnamed_2
Caption: Table **S3**  Supplementary Information 4

Genes (32): ALOX5AP, ARHGAP29, ARRB2, BTN3A3, CHADL, CLIC1, CMPK2, DDX60, FCER1G, HCK, HERC6, HLA-A, HLA-DMA, HLA-DRB1, HLA-E, HLA-F, IFI44, IFI44L, IFIT3, IFITM1, ISG15, KANK4, LY6E, MX1, PDLIM1, PLSCR1, PSMB8, PSMB9, PTPN6, SERPINF1, SERPING1, TIMP1
Column: 41598_2022_27276_MOESM4_ESM.xlsx-WM13-Unnamed_2
Caption: Table **S3**  Supplementary Information 4

Genes (30): ALOX5AP, ARHGAP29, ARRB2, BTN3A3, CLIC1, CMPK2, DDX60, FCER1G, HCK, HERC6, HLA-A, HLA-DMA, HLA-DRB1, HLA-E, HLA-F, IFI44, IFI44L, IFIT3, IFITM1, ISG15, LY6E, MX1, PDLIM1, PLSCR1, PSMB8, PSMB9, PTPN6, SERPINF1, SERPING1, TIMP1
Column: 41598_2022_27276_MOESM4_ESM.xlsx-WM13-Unnamed_12
Caption: Table **S3**  Supplementary Information 4

Genes (27): ALDH8A1, AZGP1, CHADL, EFS, EML1, ENOSF1, ENPP6, FAIM2, FAM222A, GAL3ST1, GATB, HAPLN2, INTS2, KANK4, KLK6, LDLRAP1, NPDC1, NUDT12, PACC1, PDE1A, PDIA2, PSCA, RSRP1, SEPHS2, SHROOM4, SLC5A11, TMC6
Column: 41598_2022_27276_MOESM4_ESM.xlsx-WM23-Unnamed_12
Caption: Table **S3**  Supplementary Information 4

Genes (51): ANXA1, APLNR, AQP1, BTN3A3, C11orf96, CDKN1A, CLIC4, CYB5R2, CYP1B1, DDX60, DEPP1, DTX3L, EFNA1, EMP1, FGF1, FOXC1, GADD45A, GADD45B, GBP1, HERC6, HLA-B, HLA-C, HLA-F, IFI16, IFI27, IFI44L, IFI6, IFIH1, IFIT3, IFITM1, IRF9, ISG15, JUNB, JUP, LDLRAD3, LGALS3BP, MX1, NUPR1, PLAAT4, PLSCR1, SERPING1, SLC26A2, SPARC, STAT1, TIMP1, TM4SF1, TRIM22, VCAM1, XAF1, YBX3, ZFP36
Column: 41598_2022_27276_MOESM4_ESM.xlsx-FC13-Unnamed_12
Caption: Table **S3**  Supplementary Information 4

Genes (47): APLNR, AQP1, ASPA, CARNS1, CERCAM, CMTM5, CRYZ, DDX60, DNAJA1, DNAJB6, EDN1, FOLH1, G0S2, GABRA5, GALNT15, GLDN, HSP90AB1, HSPA1B, HSPA4L, KLHL12, LENG8, MAG, MOG, NEIL2, NELL1, NPY, OPALIN, PARM1, PCP4L1, PLCL2, PLEKHH1, PLLP, PPID, PRR18, PVALB, PWWP3B, RAB33A, SCN2B, SLC14A1, TAC1, TMEM125, TMEM144, TMEM235, TRIM59, VCAM1, ZIC2, ZNF479
Column: 41598_2022_27276_MOESM4_ESM.xlsx-FC12-Unnamed_2
Caption: Table **S3**  Supplementary Information 4

Genes (26): APLNR, AQP1, ASPA, CARNS1, CERCAM, CMTM5, DDX60, EDN1, FOLH1, GALNT15, GLDN, LENG8, MAG, MOG, OPALIN, PLEKHH1, PLLP, PRR18, SLC14A1, TMEM125, TMEM144, TMEM235, TRIM59, VCAM1, ZIC2, ZNF479
Column: 41598_2022_27276_MOESM4_ESM.xlsx-FC12-Unnamed_12
Caption: Table **S3**  Supplementary Information 4

Genes (28): AKR1C3, ANXA1, APOC1, ARPC1B, BST2, BTN3A3, C1R, CDKN1A, DTX3L, EMP1, GADD45A, GBP1, GPNMB, HLA-B, HLA-C, IFI44L, IFI6, IFIT3, IFITM1, IRF9, MX1, NUPR1, PLAAT4, PLSCR1, S100A11, STAT1, TIMP1, YBX3
Column: 41598_2022_27276_MOESM4_ESM.xlsx-FC23-Unnamed_2
Caption: Table **S3**  Supplementary Information 4

Genes (23): ARLN, DACT3, DAG1, EEA1, EEF1A1, GOLGA8A, HIPK2, LPAR1, MYT1, NAP1L1, NET1, NIBAN3, NOTCH3, PAIP2B, PKP4, PLAAT3, POLR3G, RAB3IP, SET, SKA2, STK32A, TGFB3, TRAK2
Column: 41598_2022_27276_MOESM3_ESM.xlsx-Treated_HAND-HAND_treated_up
Caption: Table **S2**  Supplementary Information 3

Genes (19): AQP3, CD24, CMPK2, DDX60, DYNLT5, EPSTI1, IFI44L, IFIT1, LCP2, LSG1, MAFB, MX2, MYO5A, NABP1, OAS2, RSAD2, RUBCNL, TIFA, UBE2L6
Column: 41598_2022_27276_MOESM3_ESM.xlsx-Treated_HAND-HAND_treated_low
Caption: Table **S2**  Supplementary Information 3

Genes (329): ADORA3, ADPGK, AEBP1, AKR1B1, ALDH3A2, ALOX5, ANKRD10, ANXA1, ANXA2, APOC1, APOL6, ARHGAP18, ARHGDIB, ATF4, ATG7, ATP6V0E1, AZGP1, B2M, BAZ1A, BCL2A1, BCL6, BHLHE41, BMP2K, BTN3A3, C16orf54, C1GALT1, C1QA, C1QB, C1QC, C1orf162, C3, C3AR1, C6orf47, CALHM6, CAP1, CAPG, CARS1, CASP1, CASP7, CCR1, CD163, CD300A, CD44, CD53, CD63, CD74, CD99, CDC25B, CDC42EP1, CEBPB, CEP43, CLEC7A, CLIC1, CMPK2, CNPPD1, CNTNAP4, CP, CRELD2, CSF2RB, CTDSP2, CTNNA1, CTSB, CTSC, CTSD, CTSL, CTSS, CXCL16, CYP27A1, DDR2, DDX60, DDX60L, DHX15, DIP2C, DOCK8, DTNA, DTX3L, EGLN1, EHD4, EIF1AD, EIF1AY, ELF2, EPSTI1, ERAP1, ERAP2, ERO1A, ERP44, EVI2B, FABP5, FAM20C, FAM53B, FCER1G, FCGBP, FCGR2A, FGD2, FGL2, FNDC3B, FSCN1, GALNT15, GBP1, GBP2, GBP3, GFAP, GNAI3, GNB4, GPNMB, GPX1, GSDME, HAPSTR1, HAVCR2, HCLS1, HERC5, HERC6, HEXB, HLA-A, HLA-B, HLA-C, HLA-DMA, HLA-DPA1, HLA-DPB1, HLA-DRA, HLA-E, HLA-F, HLA-G, HMOX1, HPS3, HSPA5, ICE2, IFI16, IFI44, IFI44L, IFIH1, IFIT1, IFIT2, IFIT3, IFIT5, IFNGR1, IFNGR2, IFNLR1, IL13RA1, IRF2BP2, IRF8, IRF9, ISG15, ITGAM, ITGB2, ITPR2, ITPRIPL2, KCNMB4, KLF6, L3MBTL4, LAP3, LAPTM5, LARP6, LBR, LCP2, LGALS3BP, LHFPL2, LILRA2, LPXN, LRRFIP1, LSG1, LY96, LYN, MAFB, MAN1C1, MAOB, MAT2A, MBNL3, MCUB, MEF2A, MICB, MOB1A, MRPS18B, MS4A6A, MS4A7, MSN, MTHFD2, MX1, MX2, MYD88, MYO5A, N4BP1, NABP1, NAF1, NCK1, NLRC5, NMI, NOC3L, NPC2, NUB1, NUP98, NUPR1, OAS1, OAS2, OR7A5, PAG1, PARP12, PARP14, PARP9, PARVG, PBRM1, PDIA4, PFN1, PHF11, PIK3AP1, PIK3C3, PIM1, PIR, PIRT, PLAAT4, PLSCR1, PLXND1, POLA1, POLDIP3, PPP1CA, PRDX1, PRIMA1, PRUNE2, PSAP, PSMB8, PSME1, PSMF1, PSTPIP2, PTPRC, PUM3, RAB40B, RAB8A, RAC2, RELA, REXO2, RGS1, RNASE6, RNF130, RNF213, RPLP0, RPN1, RPS6KA1, RRAGC, RSAD2, RUBCNL, S100A10, S100A11, SAMD9, SAMD9L, SAMSN1, SAP30BP, SASH3, SCIN, SERPINA1, SERPINA3, SERPINB1, SERPINB6, SH3GLB1, SHISA5, SHMT2, SIGLEC1, SIGLEC8, SKAP2, SLA, SLC26A9, SLC35D2, SLC6A15, SLC7A7, SLC9A9, SMCR8, SNX2, SOAT1, SP100, SP110, SP140L, SPATA13, SPG11, SPP1, SPSB1, SQOR, SSH2, STAT1, STAT2, SUMF1, SYNRG, SYS1, TAP2, TCAIM, TFEC, TGIF1, TIFA, TLL2, TLR2, TLR7, TMEM140, TMEM248, TMEM52B, TNFAIP2, TNFAIP8, TNFSF13B, TNIP1, TNPO1, TPST1, TRIM22, TRIM5, TRIM69, TXLNA, TYROBP, UBE2L6, UGCG, UHRF2, UTY, VAMP8, VAT1, VIM, VMP1, VSIG4, VWA5A, WARS1, WASF2, WIPI1, WNT5A, XAF1, XBP1, ZC3H12D, ZC3HAV1, ZFP36, ZFP36L2, ZNF267, ZNF672, ZNF708, ZNRF2, ZXDA, ZZZ3
Column: 41598_2022_27276_MOESM3_ESM.xlsx-Untreated_HAND-Upregulation_in_untreated_HAND
Caption: Table **S2**  Supplementary Information 3

Genes (44): ARLN, ATP2B2, ATP8A2, CBLN2, CNTN1, CPLANE2, CSPG5, DCLK1, DIRAS2, DLGAP1, EFNA5, FBXW7, FOXQ1, GABBR1, GABRB3, GFAP, GFRA1, GJC1, GLB1L3, GNG3, GNPTAB, HBB, HLF, KCNAB1, KIF5A, LMO3, NAPB, NCR3LG1, NEFL, NELL1, NPY, NRIP3, NRXN1, RGS5, RGS7BP, RIMS1, RIMS2, SEMA3G, SNAP25, STMN2, SV2B, SYNPR, SYP, TBC1D30
Column: 41598_2022_27276_MOESM3_ESM.xlsx-Untreated_HAND-Downregulation_in_untreated_HAND
Caption: Table **S2**  Supplementary Information 3

Genes (52): ADAM11, ADAMTS8, ADAP1, ARHGAP26, ASPHD1, ATXN7L3, BCL7A, BMAL2, CABP1, CAMK2N1, DCAF16, DDX3Y, EFHD2, EIF1AY, ELMO1, EPOP, FBXL20, FXYD7, GAS7, IGSF8, IQSEC1, KCNJ9, KCNK10, KDM5D, MAP1A, MAPK8IP2, MAPK8IP3, MAPT, MRTO4, MTMR9, NDUFS1, NLGN4Y, NTRK3, PKDCC, PLCXD1, RPH3A, RPS4Y1, SART1, SBF1, SCAI, SRCIN1, STRN4, TESPA1, TMEM178A, TTYH3, USP9Y, UTY, VEGFA, WNT10B, ZBED1, ZFY, ZNF365
Column: 41598_2022_27276_MOESM3_ESM.xlsx-GPL_570_AD-Downregulation_in_AD
Caption: Table **S2**  Supplementary Information 3

Genes (289): ABCA1, ABCC4, ABHD5, ACKR3, ACSM5, AEBP1, AKR1C1, AKR1C2, ANGPT1, ANO6, ANP32E, ANTXR1, ANTXR2, ANXA1, APLNR, APOBEC3G, AQP4, AR, ARHGAP42, ASPH, ASXL2, ATP6V0E1, B3GNT5, BHMT2, BMP2K, BMPR1B, BNIP2, BTN3A2, C12orf75, C1S, C3, C3AR1, CAB39L, CALD1, CALM1, CAPS, CARD6, CARMIL1, CAT, CAV1, CAV2, CC2D2A, CD109, CD24, CD36, CD44, CD58, CD84, CDCA7, CEP112, CFAP126, CFAP300, CFI, CIMAP3, CMTM6, CNN3, COBLL1, COL1A1, COL21A1, COL27A1, COL8A1, COLEC12, COPZ2, CP, CPED1, CPVL, CRB1, CSF1R, CTSH, CUL4B, CWF19L2, CXCL12, CXCR4, CYBRD1, CYP39A1, DCLK1, DCN, DDR2, DDX3X, DENND1B, DIAPH3, DNAI4, DNALI1, DOCK11, DOCK8, DRC11, DRC8, DRC9, DTNA, DYNLRB2, EBF1, ECM2, ECRG4, EDNRB, EFEMP1, EGFR, EIF4B, ELF1, ELK3, EMP2, EMP3, EVI2B, EXPH5, F2RL1, FAM81B, FGD4, FGD6, FGL2, FMO2, FNDC3B, FNIP1, FOLR1, FOXJ1, FRMD3, FRMD6, FZD7, GABRG1, GALNT15, GASK1B, GEM, GFAP, GIMAP2, GIMAP7, GLIPR1, GLIS3, GMNN, GMPR, GNG12, GOLIM4, GPC4, GPR183, GPR34, GRAMD2B, GYG2, HACD4, HIPK1, HLA-DRA, HNMT, HPGDS, HSPB8, HVCN1, ID3, ID4, IGDCC4, IGFBP7, IL13RA1, IL18, IMPACT, IQCK, ITGB5, ITPR2, ITPRIPL2, KCNE3, KLF3, LAMA4, LCA5, LEPROT, LIFR, LPAR5, LRRC34, LY75, LY86, LYVE1, MAF, MAML2, MANEA, MAOB, MAP3K20, MDFIC, METAP2, MGAT4C, MGST1, MINDY2, MS4A7, MSI2, MSR1, MSRB3, MYBPC1, NADK2, NEBL, NEK11, NPEPPS, NQO1, NUCKS1, NUPR1, NXT2, OGFRL1, OSBPL11, OSGIN2, PARD3B, PAWR, PCDH18, PCDHB4, PHEX, PIK3C2A, PITPNC1, PLEKHF2, PLSCR4, PLTP, PMAIP1, PMP2, PNPLA4, POGLUT3, PPIC, PPID, PPM1A, PRDX6, PRKD3, PRKG1, PRRG4, PRRX1, PTER, PTGS1, PTPN21, RAB27A, RAB29, RASSF3, RASSF8, RBBP8, RBMS3, RHOQ, RNASE4, RNASE6, RNF19A, RPS11, RPS27A, S100A10, S1PR3, SAMSN1, SCAF11, SEC11C, SLC14A1, SLC16A9, SLC25A24, SLC25A43, SLC38A1, SLC39A8, SLC40A1, SLC4A4, SLC7A11, SMAD5, SMAD9, SPAG1, SPARC, SPPL2A, SPX, SRGAP1, SRPX, SSPN, STK32A, STON2, SYNC, TAGAP, TANK, TBL1X, TCF7L2, TEAD1, TENT5A, TEX9, TGFBR3, TIMP3, TLR4, TLR7, TMEM232, TMEM255A, TMEM47, TNC, TOB1, TREM2, TRPS1, TSPAN6, TWSG1, TXNIP, USP53, VCAM1, WDR49, WEE1, WLS, WWTR1, YAP1, ZBTB20, ZEB1, ZFHX3, ZFP36L1, ZFX, ZIC2, ZMYND12, ZNF117, ZNF521
Column: 41598_2022_27276_MOESM3_ESM.xlsx-GPL_570_AD-Upregulation_in_AD
Caption: Table **S2**  Supplementary Information 3

Genes (34): BNIP3, CHI3L2, CNN3, CYP1B1, DEPP1, DTNA, DYNLT1, EFR3A, FABP7, FBXW7, GBP1, GLRX, HILPDA, IFITM1, IFITM3, LGALS3, MAN1C1, NAMPT, NIBAN1, PDPN, PLSCR1, PPIB, RB1, RETREG1, RFTN1, S100A8, S100A9, SERPINB1, SHC3, SLC39A14, STAT1, TVP23B, VEGFA, WARS1
Column: 41598_2022_27276_MOESM3_ESM.xlsx-GPL96-GPL97_BG_AD-Basal_ganglia_96_Down_regulation_in_AD
Caption: Table **S2**  Supplementary Information 3

Genes (14): ADGRA3, AQP1, AQP4, DDX17, DTNA, MT1F, PLXNB1, SLC7A11, THBS2, TMEM47, TRIL, UGT8, VCAN, ZBTB20
Column: 41598_2022_27276_MOESM3_ESM.xlsx-GPL96-GPL97_FC_AD-Frontal_lobe_96_upregulation_in_AD
Caption: Table **S2**  Supplementary Information 3

Genes (95): AAK1, ADAM23, AP3B2, ARHGEF3, ARL4C, ARPP21, ATP2B1, ATP6V1G2, ATRNL1, B4GALT6, BTBD8, CABP1, CACNB2, CACNG3, CAMK1G, CAMKK2, CAMTA1, CAP2, CD200, CDC42, CDH18, CDK5R1, CITED2, CNR1, CNTNAP2, CRYM, CUX2, DCLK1, DEPP1, DIRAS2, ELOVL4, ENC1, ERC2, FXYD7, GABBR2, GAD1, GAP43, GBP1, GLRB, GRM5, HBB, HPRT1, IFIT3, INA, IPCEF1, ISG15, ITPR1, KALRN, LDB2, MEF2C, MYT1L, NAP1L2, NBEA, NCALD, NECAP1, NEFL, NELL2, NMNAT2, NPTX2, NRN1, OPN3, PCSK1, PCSK2, PKNOX2, PLK2, PPFIA4, PRKCB, PRPS2, PTK2B, RBM3, RCAN2, RGS4, RGS7, RPH3A, RYR2, SATB2, SCG2, SCG3, SCN1A, SERPINF1, SH3GL2, SLITRK5, SNAP25, SNX10, ST6GALNAC5, STAT4, STMN2, SYT1, TBC1D9, TCAF1, TESPA1, TRHDE, VSNL1, WARS1, ZNF365
Column: 41598_2022_27276_MOESM3_ESM.xlsx-GPL96-GPL97_FC_AD-Frontal_lobe_96_downregulation_in_AD
Caption: Table **S2**  Supplementary Information 3

Genes (85): ABRACL, AFF3, ARHGAP26, ATP6V1C1, BEX5, C2orf80, C3orf80, CACNA2D1, CCDC85A, CHML, CHRM1, CPEB3, CPLX1, CPNE4, CRACDL, CYRIB, DCLK1, DLGAP1, DOK6, EEIG2, ELAVL4, EPHA4, ERICH3, FBXW7, GABRB2, GABRB3, GABRD, GBP1, GLRB, GPR158, GRIA2, GRIA4, GRIN2A, GUCY1A2, HS6ST3, HTR2A, HYCC2, IFIT3, KALRN, KCNMA1, KCNQ5, KIAA1549L, LNX1, LONRF2, LRATD1, MAL2, MAP4, MCTP1, MICU3, NAP1L5, NCEH1, NEGR1, NIPAL2, NRSN1, NRXN1, PAK1, PAK3, PARM1, PCDH7, PDP1, PLEKHM3, PNKD, RAB3C, RBFOX1, RORB, SCN2A, SGTB, SHANK2, SLC25A27, SLC2A13, SLITRK4, SNCA, SV2B, SYT13, TAFA1, TDRD9, TENM2, TESPA1, TMEM132D, TMEM178B, TRIM9, TTC39C, UNC5A, UNC80, YPEL4
Column: 41598_2022_27276_MOESM3_ESM.xlsx-GPL96-GPL97_FC_AD-Frontal_lobe_97_downregulation_in_AD
Caption: Table **S2**  Supplementary Information 3

Paper: PMC9968324 (part 2 of 3)
